Paper: PMC8487333
Source: Rummagene, which extracts columns of genes from supplementary tables. Genes are given as human symbols even where the study used another organism, and not in the table's order.

Column: 10434_2021_10870_MOESM1_ESM.docx-2-Gene_2
Caption: Supplementary file1 (DOCX 40 kb)
Genes (35): ERCC4, GPC3, SDHB, SLX4, FANCB, CEP57, BMPR1A, TMEM127, RET, CDC73, PMS1, RAD54L, MSH2, PRKAR1A, MSR1, WT1, MLH1, APC, EXT2, FANCE, EPCAM, FH, RUNX1, BAP1, MAX, DDB2, CDKN1C, NSD1, STK11, NBN, FANCI, RAD50, TSC2, EGFR, BRIP1

Column: 10434_2021_10870_MOESM1_ESM.docx-3-Gene
Caption: Supplementary file1 (DOCX 40 kb)
Genes (9): TP53, RAD50, RAD51D, MSH2, PALB2, FANCI, MUTYH, BRCA1, BRCA2
